Source: Rummagene, which extracts columns of genes from supplementary tables. Genes are given as human symbols even where the study used another organism, and not in the table's order.

Genes (10): ACTB, ACTG1, ALDOA, ARHGAP30, EEF1B2, IL6R, JAK1, RPL17, TAGAP, WDR1
Column: main.nxml--Symbol
Caption: after the first challenge, compared to day 0 and all these genes were down-regulated (**Table 2**)  Differentially expressed genes after oral BCG vaccinationSNORD13LOC654194LOC641848EEF1B2RPL17LOC653773WDR1JAK1IL6RTAGAPLOC644063ACTG1ACTBARHGAP30ALDOA

Paper: PMC3764428
